Gene lists read by software from the paper's tables and supplementary files (Rummagene). Names were converted to human gene symbols, whatever the organism studied; row order is not kept.

Genes (952): GMPS, G2E3, PPIP5K2, WWOX, BARD1, TDRD9, TMTC1, TNNI3K, SENP5, BPI, LRRC36, ZFP1, SHISAL1, UBE2R2, BEND4, CTNNA3, KLF12, RTTN, DLGAP1, GYG1, YTHDF1, CEP112, GSE1, EMC1, DPH5, CNBD1, TK1, SLC13A1, SH3KBP1, SSBP3, RFX4, ACVRL1, SLIT1, HS3ST2, ITM2C, MAML3, FOXP1, TFF1, PSEN2, DOK7, DEPDC1B, WDR70, AHCYL2, STOX2, CASK, DOCK3, TMEM232, PAX1, SLX9, TXNL4B, RPH3AL, DAAM1, GLCCI1, L3MBTL1, SACK1H, WLS, DOCK10, ZMYND15, IL17REL, NEGR1, SATB1, ANXA13, CHODL, PRR5, HIPK2, OSBPL8, TTC28, MIOS, SEMA4C, ABCC4, PRDM5, GGNBP2, SEC31A, BLTP1, ATAT1, BICDL1, IL1R2, RPP14, ANKRD44, WDR27, CLEC3B, SREBF1, CADPS2, TUSC3, RGS22, MIB1, ADAMTSL4, CHST8, TTLL5, AHCTF1, DIAPH3, SPATS2L, WDR25, DPYD, PTPRR, MN1, HS3ST5, ANKRD27, CENPE, FAM168B, CHST11, GGA3, AK5, MECOM, TP73, CRX, TBC1D4, PRRG1, GMDS, GPHN, DTX3L, CACHD1, TEF, GUF1, TBPL2, EFNA5, ARMC9, PIP4K2A, RAPGEF5, BCKDHB, ZEB2, TNS1, LAMA3, PCP4, DNAH2, RBM34, PAK3, CD248, MTX2, HIP1, CDV3, ST6GALNAC3, WNK3, NSD1, NCOR1, ADGRD1, CACNA2D1, ADAM12, CRB2, HSF2BP, ADGRG1, SPATS2, SLIT2, VPS35, STON2, PEA15, ANK3, ROBO1, NYNRIN, AGAP1, MYO7A, ZBTB38, ELMO1, MCOLN2, TKT, CX3CR1, YBX2, HYCC2, CEP170, PDE5A, CHD6, ARHGEF5, NELL2, HIF3A, MGAT5B, PCCA, SLCO2B1, BCAS3, COG5, ABCA1, ADGRL2, GCM1, TGFBR3, NALF1, S100A2, TNIK, CACNA1D, GREM2, FRG1, SPOCK3, GOLM1, LMX1B, SH2D1A, NCOA7, SCARF2, ZMYM4, MAP3K3, PPCDC, MAGI2, NBAS, JAKMIP1, RIPOR2, SMYD3, UBE2I, ACTN1, AIF1L, BAALC, ARHGEF10L, GCGR, FAXC, PDIA6, GPAT4, NR2C1, TMC6, PIP5K1C, TGM3, HHAT, LTC4S, IWS1, TCF7, RTN1, ZC2HC1A, TENM2, RPN2, RSRC1, RBM20, PCID2, ME2, WASHC5, ERC1, MRPL1, PTPRB, MS4A7, SLC35F4, WDR75, ATP11B, ECEL1, MSRA, ATP11C, SBF2, KAT14, ING4, DIPK1A, KIF26A, TTC17, FCER2, PHYH, ACOXL, VMP1, KANSL1, PPP4R4, SLTM, CD9, RBBP8, GPN1, CFAP20, NCAPG2, ICA1, LMO4, PGD, CDK8, AHRR, NRG3, KIF26B, PARP8, LRRC28, CDK18, PIK3R6, FBXO36, GABBR2, COBLL1, SUPT3H, PPARD, DGKK, NR4A1, TSPAN14, AHI1, GOLIM4, HSPA4, SYNPO2, CARHSP1, SUMO1, LRP11, CCDC149, MAP3K12, MYO1D, CREB5, EXOC2, SLC23A2, TOX, APAF1, BEND7, ZBTB7A, PPP1R9A, MYF6, ZNF862, HDAC11, STAM, XPNPEP1, PLAGL1, ELAVL2, TTN, TSLP, CDK13, ANKRD34B, POU2F2, RORA, PM20D2, KDM6A, MAML2, BPIFC, TMEM156, ANO3, SIPA1L1, ABLIM3, RIMBP2, ARAP2, VAMP1, GALNT17, IL6, TNFRSF11A, ZFAT, MGAT4D, GALNT13, P3H4, LIPF, GLB1L2, LMNA, PRLR, TOGARAM2, LRIG3, CARD11, DNAJC10, ITSN2, UGGT2, ARHGAP15, ASGR2, EPHB1, DYM, PPP4R3B, MTR, IL1RAPL2, KHNYN, CACNA1C, NPB, DHX15, MAP2K4, AP1S2, CHM, C1QTNF6, MPV17, EXOC4, IRF2, FHIP1A, PRICKLE2, AIFM3, SETD3, EARS2, PCDHGC3, KIRREL3, IFTAP, EGFLAM, SLC2A12, BCL2, NFATC1, MAP7D3, MRC1, FHAD1, RADIL, HELZ, VPS37C, TENM1, ZNF644, STXBP1, ZNF555, F2RL1, SLC24A3, COPRS, FAF1, PRKCH, EHD4, ANKH, SALL4, TYW5, N4BP2, KIAA0232, HUWE1, MTHFD2L, HDX, RHEB, NOVA1, TEAD4, GFOD2, UBE2E3, DMC1, DRD2, RUNX1T1, FGF4, DNAH11, SMOC1, GRAMD2B, SATL1, CEP250, RAD51B, SEMA3A, NRIP1, HTR2A, PIR, NUCB2, HIBCH, UTP25, DACT3, FHL3, MPZL1, NRP2, ADAM23, COL5A2, GADD45B, DDX50, IL15, E2F8, CSF1R, PTDSS1, PIAS1, ALDH3B1, NR6A1, MTREX, SLC10A4, ECI2, GAS7, EIF2S3, MYRFL, PARN, TEX10, KLHL1, FNDC3B, TANK, IARS2, RASAL2, PTPRM, SCAPER, NUP214, UTRN, TGFBR2, SOX13, NRCAM, LUZP2, LAMA4, GPBP1, E2F3, STAB1, PHF14, MYO5A, VPS13C, IL17RB, MAB21L1, MEIS2, NCAM1, SAMM50, RORB, CDH22, SNX29, SIAH2, PNPLA4, FKBP5, NUPR1, VPS13A, UCHL1, HIBADH, LUC7L3, MERTK, SMARCAL1, RYR1, NEB, CEMIP2, PRKN, SETBP1, BACH2, CTIF, TMEM154, SLC71A1, COL4A6, COL8A2, LRMDA, CASQ2, KHDRBS2, CNTN3, NAV2, PCDH19, SPIDR, CDC42BPB, NOD2, UFD1, HES7, HDAC9, CACNG2, ZNF407, CMTM8, TNNT3, MTMR10, EHD2, NHERF4, CNOT2, EDC3, SORCS2, TRPS1, ADAP1, CSAD, WNK2, CRTC1, NFATC2, NCF2, ATL3, ZNF148, BMPR2, SLC2A13, FLI1, CAND1, DICER1, MYCBP2, DMD, SREK1, NR3C2, PDGFB, TFEC, ETNPPL, STK4, TRAPPC10, TRPM7, UNC5A, RAP1GDS1, MAEA, COG7, GRID1, AGO2, PAQR8, TTLL10, NEO1, TNFRSF1B, KRR1, POU2F1, ANAPC10, CXCL12, CCDC57, ATP8A1, SNX19, ETS1, MAN2A1, FCER1A, TNFSF14, ADK, ATP10D, ENG, USP11, STS, SOAT1, PUDP, RAB3IL1, TLR7, MIA3, DNAH7, RASA1, HBS1L, ZNF215, CDH23, RRS1, MED28, ITGA1, EPHA1, TVP23B, ACTN4, SUSD1, ARG2, KMT2C, FBXO38, UNC45B, CELF2, CNTN5, FARS2, TBC1D22A, KLHL2, ASB4, PLEKHN1, EMID1, NFIB, LMF1, PACRG, SLC39A10, JUN, ARL5A, CATSPERE, C8orf89, TBC1D32, DMRT1, KLHL13, FXYD1, VTI1A, NBEA, ZMIZ1, DACH2, RIT2, SLC60A2, DNMBP, THUMPD2, ZFYVE1, ADGRE2, NAALADL2, BCAS1, USH2A, KLF8, SRSF5, QTMAN, LANCL2, FOXO1, TTC1, MCM10, MAPRE2, PDSS2, SULF2, SPAG16, RPS6KA6, SLC33A1, PDE4D, EFS, PROM1, SETD4, DDR2, PRP4K, MTMR12, SMURF1, TBC1D9, WDR59, ST13, CNN2, TTF2, IFRD1, SPPL2B, DYNC1I1, PLA2G6, TPCN1, ABCC5, IDH2, CTNND2, RBPJ, CC2D2A, SDHB, SCAF11, GALNT2, RASSF3, CDH17, SLC22A4, SMTNL2, INSC, TCERG1L, IL17RD, APC2, FXYD6, PARD3B, SH3RF1, SLC25A46, POU3F1, CNTNAP2, SMC1A, SOBP, MSRB3, MID1, KNTC1, CHN2, RGS9, CERS6, ADAT2, CEP295, CCDC122, TNS3, ACOT11, UNC5B, GALM, DDX31, UNC13B, SMIM20, TNRC6A, KDM4B, CLTC, ABCA5, GIPR, KCNN4, EXOC3L2, EIF3F, AFF3, UBXN2B, NRG1, KCNMA1, KCNIP1, TTLL11, RAPGEF4, CHRDL1, ICAM5, CDC42SE2, DUSP4, MYH14, FBN2, APLF, TGM2, TXLNG, SLC35F6, CUX1, APOOL, OXCT1, SUPT16H, NCBP3, XXYLT1, MAOB, FAM193A, CLCN4, RXRA, RPS6KA3, LYSMD3, CBLB, BAZ2B, SHLD1, FAF2, MUL1, TRAPPC9, TTC7B, NHSL2, KIF5C, TMEM132B, HOXB9, NTF3, RSPO2, RSU1, RUFY3, ARHGEF7, PPP1CC, DCK, NHERF2, SPTLC2, ECE1, PDZD8, BBC3, SP4, DAGLB, PCYT2, FAM3B, IL1RN, SUCLG2, KALRN, NSMAF, LYN, NBR1, RBBP5, LTBP1, TNFRSF1A, NHS, FMN1, TNFSF13, MMP1, ALPK1, HECW2, NIBAN2, NHSL1, TBP, CTF1, PDE8A, RAI1, OPCML, ARHGAP45, ANKS1B, PTGFRN, MFF, RADX, CHD1, MTOR, SYNPO, ZBTB20, GLYAT, ESRRB, VIRMA, PIK3R1, SHC1, ATXN10, SEZ6, POU6F2, WDR49, CYTIP, RASSF2, RAPGEF2, APCDD1L, BABAM2, COPG1, PANK2, LNX2, SLC7A1, PNKD, CACNA2D3, NKAIN2, FANCA, RRAS2, CNOT10, SESN3, NLRP1, NMNAT3, ADAMTS9, ALPL, DSCAM, RARB, CPQ, LCLAT1, NUAK2, LRBA, REV3L, INPP4B, GAB2, ARID1B, EXT1, SMARCA1, MAFF, MACF1, CAAP1, ANO5, CDH18, NSMCE1, TSHZ2, SYNJ2, SLC44A2, SMC1B, LMTK2, TMOD1, VPS13B, SLC30A7, CCDC86, ATOSA, CYP4F22, MTHFD1L, PKP4, ACVR2B, CRIPT, THSD4, RBAK, NSMCE2, COPS2, IFIT3, NCF4, CTPS2, OCIAD2, BBX, CFDP1, EPB41L4A, TECTA, SLC28A3, TXK, HPCAL1, EXOC6B, KAT5, SERINC1, PLEKHD1, ARRB2, CMIP, PPP1R12A, DCAF5, CD44, GAD2, BCO2, CCN5, SMPX, TMEM144, GLI3, DLC1, KDM4C, DISP1, IL17RA, L3MBTL3, NLRP14, TCF7L2, NIPAL3, MYO1F, PLD5, SERPINI2, IGF1R, CBFA2T3, PAX5, MMP14, SLC41A2, AQP9, NELL1, ASTN2, MLXIPL, CDKAL1, SRPK2, APOC1, ARHGAP26, CBFA2T2, BCL11B, POLA1, CSF2RB, MSH3, CFAP77, C14orf132, PTPRD, STRAP, TSPOAP1, CAMTA1, AGXT2, TNFRSF19, TXNDC16, DSCAML1, MBNL1, DNAAF4, TTBK2, SMCHD1, IPO7, DGAT1, ASB7, SRSF11, AMZ2, DDX10, GOLGA4, ZNF385A, C1RL, BTBD9, LRIG1, TIAM2, SLC35F5, MYH11, RNLS, SOX5, ANP32A, PRKG1, CTSO, PPFIBP1, PRKDC, PLCB1, SMARCA2, SIRAL2, EGFL7, SHC4, NDRG1, FRMPD4, HOXD1, IGFBP3, PLEC, UBE3A, GAS2L1, SOX6, NDUFS4, DGKB, PAG1, IFT56, ADIRF, ZZEF1, TPK1, SH2B3, CD226, DGKH, NOL10, IQSEC3, GRPR, SOWAHA, PRKAR2B, MRAS, C1QL2, ALPK2
Column: 12864_2023_9471_MOESM2_ESM.xlsx-Table_S3_-Unnamed_18
Caption: the genome-wide effects of mammary tumors on PBMC DNA methylation, PBMCs were collected from **1**  Additional file 2: Table S1. The information about dog donors providing blood samples used for MBD-seq. Table S2. Sequencing Coverage and Quality Statistics. Table S3. The statistics and genomic features of NT_DMR (2840 DMRs). Table S4. The statistics and genomic features of NB_DMR (3373 DMRs).Table S5. The statistics and genomic features of NC_DMR (1876 DMRs). Table S6. The statistics and genomic features of BC_DMR (168 DMRs). Table S7. The list of enriched immune-related terms with adj.p <0.1. Table S8. The list of hypermethylated DMRs in immune cell type markers (Panglao DB). Table S9. The list of immune-regulating DMGs inversely correlated with gene expression. Table S10. The list of primers designed for targeted BS-sequencing. Table S11. The information of unknown dog PBMC donors (used for validation sets of NT classifier). Table S12. The list of 127 DMRs which have high feature importance in BC classifier

Genes (1109): HOXD1, AFF2, OR5I1, CASR, API5, DNER, GPAT4, TRIM23, MYH11, POLK, XPNPEP1, TRH, ADAMTS15, PIGX, SLC35F4, LAMA4, IGF1R, BTBD9, PIR, HPCAL1, SPRN, TRIM13, RBM20, SLC18A2, TFF1, SMYD3, ERMP1, NAV2, ACOT12, RNGTT, ASB4, CCN5, SMURF1, RUNX1T1, MGAT4D, ARL5A, SBSPON, ZC2HC1A, ELMO1, RPE65, ZFAT, PCP4, ARID3A, SFTPB, C5, ZFP37, HBP1, LRRC34, GOLPH3L, KLHL13, DGKH, SNX2, CHFR, PCCA, MLXIPL, DLX3, DHX15, IDUA, ARG2, NAPG, RILPL1, ZNF541, NTSR1, TNNI3K, GADD45B, MTCL2, IL16, SALL4, GNPDA1, C1QTNF6, NRTN, PTPRK, CEP295, PARD3B, EGFL6, PEAK3, MTHFSD, MSRA, TSPAN9, COG2, EGFLAM, C8orf89, HIBADH, PATJ, DAPL1, NALF1, TMEM184B, HOXD10, CMTM8, NIBAN2, PHF14, MAGI3, SLC2A13, TRIM14, SCAPER, ZNF488, PTGS1, ADAT2, WDR25, LAPTM4B, LRBA, LCLAT1, PLEKHH3, KLHL35, PECR, BAALC, LRRTM3, FER, PDGFC, CC2D2A, SULF2, RHOA, C1RL, SOWAHA, CYB5R2, PLCL1, ARB2A, KNG1, DCPH1, STAB1, RIF1, CTNND2, POU2F2, MID1, SPRTN, ANKRD50, NFATC1, CALML4, SCG5, TOX2, HHEX, CRYZ, HLCS, BEND7, LARGE1, KIRREL1, NOD1, NHSL2, ENDOV, CYTIP, SLC9B1, ASB7, CNN1, PRKG2, SEMA5A, RNPC3, PLCH1, KCNS1, CDC14A, CACNA1B, BRCA1, KCNAB1, CBFA2T3, ITGAM, RORA, APC2, SH2D3C, SPINK4, GTF2F2, MARCKS, GRM5, NEURL1, SULF1, TCF7L2, ZFYVE1, CLPS, ACTL7B, BRCC3, MAFA, ZNF219, ARHGAP6, PTGER1, PAPOLA, MAP3K12, VASP, PTGFRN, NEFH, VRK2, ST8SIA3, THSD4, DYM, EPHA4, COG7, PCGF5, PYGB, GLI3, BPTF, IRGQ, BCL2, ZNF644, SYNPR, COL13A1, YAF2, ANKRD27, RNF17, CCDC178, ARHGAP45, SLC7A7, TNNT3, SEPTIN6, CUX1, TDRD9, TPP2, ZNF217, BLTP1, SSBP3, UGT1A6, DRC9, RBBP8, FXYD1, ADAMTSL1, TANK, MYOCD, PIWIL1, FNDC3B, NPB, MX2, UGGT2, SYNPO, ADK, RBM28, CDC42BPB, BICD1, HIP1, GIPR, GRID1, LARP4, NDRG2, ADAMTS17, COL6A6, LYN, PGD, ZFP1, CDH18, EDN3, RYR3, GALM, KIRREL3, BCAS1, ANO7, ORMDL1, TXLNG, MRAS, CDC42SE2, PLEC, EFCAB8, RAI1, MACROD2, SEMA5B, PCGF6, TTC7B, MAPK14, STX3, PLD5, ATAD1, RIPK1, WNK3, CBARP, BCKDHB, ANKDD1A, ARAP2, SLC1A1, MYH14, GMPS, UBA6, QTMAN, HCN2, DOCK5, ZNF783, PM20D2, APBA1, MAP3K3, COL5A2, MGAT5, IL17REL, LAPTM5, NEB, PSMD8, FRMD8, FCER1A, KMT2C, TRAPPC11, WLS, TNFSF14, SETBP1, MTX3, FGF17, KCNQ1, CCDC102A, USP50, PADI2, OXCT1, SPHK1, WDR33, DLG2, PRR5, CHSY1, SLC38A8, PTGDS, ECI2, ABCC9, MARCHF4, S100A2, FLT3, PDIA6, BBOX1, HS3ST3A1, NME8, MAGI2, LAMA2, MORN1, SPAG17, TRIM37, LMTK2, E2F8, FMN1, AIMP1, HELZ, KIF26A, UBE2H, TXK, AFG1L, PPWD1, PEAK1, MAPRE2, R3HDM2, CLDND1, CHST8, ASGR2, IFIT3, ZC3HAV1, UBE2I, PPP1R12A, FARS2, CSAD, USP31, CERS6, TMEM128, PDZD2, CHODL, PLAGL1, RNF11, NBR1, QRICH2, SMPX, MRPL14, PPP2R5C, NMNAT3, TTBK2, BCL2L13, GPC4, NSFL1C, ECE1, XYLT1, TENM3, MRPL1, SORCS3, GPR65, AGRN, ZNF385A, SEC13, ZC3H18, DIS3L2, MAP3K15, ERICH6, TBL1XR1, APPL2, NAALADL2, REV3L, DMD, MAX, NOTCH3, EDN2, DDX31, TBC1D5, TLN2, NELL2, ADGRG1, DEPDC1B, SYNJ2, MBNL1, DGKK, IL15, TMOD1, NR6A1, LMO1, VPS28, TEX11, SRPK1, RIN3, RAB3C, AGPAT5, ARHGAP42, WASHC5, ATG7, B4GALT2, SPEF2, SH3GL3, EFCC1, RSRC1, ST6GALNAC5, TSPOAP1, AGBL4, MAP2K2, NFIC, YBX2, CNTNAP2, CBLB, UNC5A, MPV17, ATAT1, PSMB2, ADAM30, RYK, TNRC18, AMZ2, GNAQ, SCX, CDH8, DLC1, CSPG4, GAS7, CTPS2, SCAP, COMMD8, TADA2A, OPCML, FAM222B, TMEM232, NRG3, SH2B3, NELL1, ZBTB4, PRKDC, GRIK3, WDR7, ADAP1, TBC1D32, IL17RB, CLCN4, NDUFS7, SLX9, ITSN2, UBAP2, APOC1, KIAA1328, AIF1L, CACNA1A, ACSL1, WDR59, SMARCA2, DKK2, YDJC, NLRP14, ZNF215, GABRR2, SPI1, CCDC50, NUPR1, ATE1, PIP5K1C, SLC48A1, LRRC3, RASSF2, PDE4D, VMP1, DOCK8, RIT2, ICA1L, PDSS2, TMEM178B, PHYKPL, TFEC, PAXIP1, UAP1, MYBPC2, TLK1, DOCK2, KIF5C, ETV5, ETS1, AMPH, SIPA1L3, FAM193A, EPHB1, NHERF2, BBC3, HIF3A, ADCK1, CACNA2D1, CLEC3B, FAR2, NR3C2, PGRMC1, SHLD1, TNS1, CPXM2, LMO4, TOP1, ARMC9, FHIP1A, TRIOBP, SLC4A1AP, SCCPDH, OXT, ZNF618, PAPPA, PROM1, TP53I11, MFSD6, GRB10, KIF13B, DUSP8, ADGRA1, PEA15, CYP1A2, MARCHF1, SRSF11, GALNT5, VIRMA, CCDC9B, PRKG1, LGR5, PDE4A, SCAF11, DTX3L, ZNF385C, RUFY3, L3MBTL1, SEC23A, SH3RF3, DISP1, INPP4B, PDE5A, TRHDE, NCBP3, NEIL3, KAT14, SBF2, KIAA1614, ZNF462, ELAVL2, STX8, D2HGDH, FOXP1, RND3, RABGAP1L, ADARB2, WDR27, STXBP1, IL4, CTSD, GMDS, TTN, SUGCT, C1QTNF5, CDH17, XXYLT1, GPN1, DCC, NEGR1, PUDP, CHD8, GSE1, RADX, SOBP, ARL15, DACT1, LRRC69, DCAF5, TDRD6, COL22A1, CEP170, KCNN4, MFF, ATF2, RORB, ATP10D, GRAP2, AREG, SLC25A46, SCIMP, KLF11, IQSEC3, LDLRAD3, GPHN, EVX2, EPB41L2, RBFOX1, CELF2, GRAMD4, A1BG, ATP8A1, G3BP1, SEMA3G, PTPRR, MPST, MBP, TRIP11, CDK18, TENM1, IGF2R, CRB2, KLHL1, COL6A1, TSPAN14, SENP5, TBXAS1, SYTL3, CACNA1D, ADSS1, PITX1, PTPRG, DHDH, CAB39L, AGAP1, CATSPERB, PRDX2, SCN4B, CSMD1, TNRC6C, GPM6B, DLGAP2, SPO11, JUN, SHROOM3, SPATS2L, THOC3, LMX1A, KPNA6, ARHGAP23, NKAIN2, ITGA4, KDM4C, ZNF316, ANKS1B, IL4R, GSN, OSBPL8, TMEM156, MYO7A, HELB, DDX60, NTM, OTUD7A, SMC1A, KANSL1, PTPRT, SGO2, CSGALNACT1, CTTNBP2NL, KRT80, ARHGAP24, PCARE, OSBP2, OTX1, MGAT5B, LRIG3, ATP1B4, NFATC2, P4HA1, STS, SP100, CACNA2D3, EXOC2, MAML3, CZIB, HEATR4, RBM47, SRGAP1, ANKH, CDHR2, SSBP2, RAP1GDS1, NSMCE1, SH2B2, ZBTB7A, SIPA1L1, NAV3, CRTC1, ASB18, NINJ1, WWOX, TBC1D4, GAS2L1, ATP11C, ANKRD44, ZNF407, TGM2, PDCD5, CABIN1, SPOCK3, RBM34, GABRG3, FBXO36, OTUD4, ITPKB, LOXL3, ZNF180, NOD2, MAST3, GABRB3, SLC39A10, SMTNL2, NR4A1, PLOD2, IQCH, UNC45B, RASGRP1, PKDREJ, EIF4E3, UBE2R2, YTHDF1, SUSD1, HOXB4, DOCK3, CD99L2, GYG1, LRRK1, MAD1L1, ZWILCH, FLI1, AK5, IL1RAPL2, TTC3, CD44, SIRAL2, DESI2, DENND5A, SCOC, CHDH, CASQ2, ZNF423, PLCXD2, MAFF, CYP51A1, TANGO2, GCGR, NCAM2, LDB2, GRPR, TRIM44, SDK1, PARG, FAM135A, DACT3, CNTN3, PIK3C2G, CNTN5, EHBP1L1, GPBP1, PRLR, UBE2E3, DPY19L1, PPP4R4, PARP14, TCF4, SUMO1, XPO1, RAD51B, KHDC3L, PAG1, TEF, ANKRD12, ADAD2, ATP8B1, PLA2G6, ZIC4, LMF1, GPC5, ZBTB20, ACVR1C, FANCA, BASP1, NFKB1, ADAMTS16, PLCB1, FCER2, DGKB, FOXO3, SAMM50, CLYBL, DBT, PGR, FRMPD4, ARHGEF5, MS4A7, KCNH7, EXOC6B, ARHGAP26, STAT3, PCCB, ZNF804B, PIK3R6, GALNT6, TBC1D22A, KIAA0232, SNX19, CYTH4, CDC16, IL27RA, ZNF622, ANXA3, WNK2, SPMIP1, CACNA1C, SEPTIN11, DAGLB, MKNK2, NAB1, GREM2, RAP1GAP2, SETD3, MIOS, TMEM132B, SBNO2, SRI, ARMH1, CXCL12, IFRD1, TP53BP2, B4GALNT4, TRAPPC10, SMARCD3, CD9, NHLH2, NCOR1, BCO2, POLQ, TOMM20L, RBM33, GNA14, ABCB9, CUEDC1, ZFR2, KIF1A, DEGS2, BACH2, CEP250, SSRP1, TNS3, ACTN1, NUAK2, SACK1H, RFX4, INPP5D, OCIAD2, BOLL, PPARD, GTF3A, ACHE, SEMA6B, NEMP2, CORIN, ARHGEF26, HECW1, DOK6, DRD5, BSPRY, PRKCB, CALY, PPIL1, LRP11, MYRFL, GPC6, RBM19, TBPL2, UBE3C, CPQ, KATNIP, MACF1, ARHGEF7, INPP5F, PKP1, SRPK2, TMEM154, ZC4H2, APAF1, PIF1, CTTNBP2, CACNB4, CNRIP1, PTK2, BARD1, DYNC1I1, RBAK, DENND1A, REC114, BPI, DACH2, ADGRE2, CGNL1, NRG1, LGI4, EFS, IGSF8, SYT16, KALRN, MSH4, MUL1, PLEKHN1, TBC1D1, ECEL1, EGFL7, CDKAL1, RARA, MYO1F, PIP4K2A, PDE10A, HSF2BP, IBTK, RTN1, ADGRL1, PRP4K, PLCG2, SEMA6C, AHCTF1, ST8SIA4, NYNRIN, TYW3, ARFIP1, TIAM2, MTA3, SPRED2, GALT, CTNNA3, DRC12, RNF212, SLC13A1, GIMAP1, ALPK2, ANK1, RNLS, CASK, RASEF, SPAG9, CTIF, MEX3D, ADIRF, DOCK9, TANC1, KNTC1, IPO7, FBXL7, SUPT7L, TK1, SUCLG2, DRD2, RGS22, SAMD4A, PDE8A, LACTBL1, RXRA, TOX, TTC29, NOL10, DCAF17, MCPH1, SEMA3A, LRP3, ARHGEF40, RGS6, HMOX1, SHISAL1, CTNNA1, AGPAT4, CDK20, DCDC2C, TTLL10, ZNF366, DCP1B, TNFSF13, GLCCI1, GALNT2, ITGA9, ZNF555, ADAMTSL4, NFE2, FAM149B1, NRK, DMRT1, PLXNC1, MTSS1, GRM1, ARHGAP15, GRID2, ATXN10, PRDM1, CLN6, IL1RN, HDAC5, SNX29, PCBP3, TRIB2, C1QL2, HIBCH, ATRX, SCUBE1, BNC2, FHL3, FRG1, KANK3, POU6F2, SOX13, ABHD10, PARK7, PRKRA, CSNK1D, RPGR, GDF10, CPED1, RLF, SLC67A2, NKTR, DNAH2, EHD2, ZMIZ1, SLC16A12, AAK1, KDM6B, ST6GALNAC3, GPR25, PAK3, ABHD16B, CYP4F22, MUSK, BCL11B, RALGAPA1, GRIK4, SIAH2, ARRB2, TTC1, FIBCD1, COPRS, GPRC5A, ARFGEF2, TCERG1L, GLB1L2, NUP214, MDGA2, FAM110C, SH3GL2, PIEZO2, SLC23A2, SYCE1, TMEM268, CCDC122, TRERF1, PAQR8, ADAMTS14, CDX1, CNN3, PLS3, CAMK1G, NBAS, SLC7A11, ZZEF1, SHISA2, GATA4, PLEKHG5, SOD3, FAT3, XYLB, DSCAM, SEC31A, SEPTIN4, SPAG16, MTR, RPP14, NFIX, FAM227A, CCNE1, VPS13A, DOC2B, MRPS6, AASDH, HERPUD1, PDZRN3, PARN, ARHGAP22, PARP8, NEDD4L, PCDH19, RNPEP, GAB2, SLIT3, LRMDA, GOLGA4, EXTL2, HOXD3, SNTB1, GDNF, SORL1, TMC6, SLC12A4, SCARF2, ZNF608, LRRC72, AMBRA1, KCNH1, SKI, COL4A2, ABCA1, COL4A6, ZNF672, SLC41A2, SLC44A2, SOAT1, COL8A2
Column: 12864_2023_9471_MOESM2_ESM.xlsx-Table_S4_-Unnamed_18

Genes (672): UGT1A6, DACT3, TBCEL, ERC1, FGD4, ARL15, RADX, EGFL7, SLC9A8, RTTN, MARS2, PITRM1, MAP2K5, GLIS2, ADGRE2, NDRG1, PARD3B, CACNA2D3, CELF2, SNTB2, TMEM144, CAPZB, PPCDC, IKZF1, GGA3, L3MBTL1, DNAH7, DEPDC1B, JDP2, LPCAT2, JPH1, HES7, TTBK2, RASSF3, TNFSF13, TMEM248, TBC1D4, PCBP3, AAK1, MME, SALL4, ADK, HIBADH, TCTN1, PRKCA, NFATC1, PLXND1, KCNH7, STXBP1, BACH2, CAMTA1, FAM221A, SDCCAG8, SH2B2, SHC1, PSD3, NKIRAS1, VIPR2, COL4A6, MBNL1, RBMS3, TRIO, NFIX, GPC6, CTPS1, SERPINI2, ARL5A, ADAMTS9, GAS7, ZNF385A, RORB, NAV1, MYF6, NR3C2, ZNF827, ZC4H2, PRLR, BRD3, BCL2L13, LUC7L, PTPN14, PRPF31, DIAPH3, LVRN, IQSEC3, AIPL1, ING4, KNTC1, RSPH14, SMYD2, LIG4, NSMCE1, HSPG2, NENF, CHODL, TBC1D22A, PRRX1, BLZF1, CNTNAP2, NCBP3, MAOB, CNN2, BTBD9, PTPRN2, LRIG3, HARS1, PSD2, ZSWIM9, FLI1, PLEKHN1, ELMO1, GOLGA4, POPDC3, PPFIBP1, NEGR1, PAK2, ZNF8, WDR59, SMTNL2, EPB41L2, GPA33, LYN, HDAC7, NOD2, SSBP3, WLS, WDR70, GABBR2, NYAP2, NASP, CADM2, COL24A1, TANC2, ZC3H18, RXRA, SS18, CBFA2T3, FER, STIM1, LSP1, MLXIPL, CDH17, FANCC, CES5A, GIPR, BCO2, OSGIN1, RFTN1, SYNPO, MUL1, CCDC122, SEC31A, ETS1, CDH10, ADCY5, PGD, CLEC10A, GNG7, PLCB1, ELOVL5, TNS1, HTR7, CADPS2, ARHGEF10L, DCDC2C, KHDC3L, H3-3A, WNT1, HELB, PAQR8, MRPL1, SLC66A2, SPOCK3, GAB2, CLCN4, RRAS2, SLC25A4, SLC25A46, MMP9, LARS1, LAMA3, HDAC11, PPP1R9A, FKBP3, RNLS, SLC35F6, BCL2, KLHL29, SYNJ2, SENP5, CSF2RA, STAT4, SLC29A3, ALDH7A1, KMT2E, PTPRB, C8orf89, SH2D1A, NRN1, MTX2, HSPA2, RBPMS, LCLAT1, ADAP1, ETF1, DNAH11, MTR, CAMK4, VWA2, ACSF3, RBMS1, RIT2, AFF1, LMF1, SLTM, HIF3A, WDR44, GPBP1, IL17REL, MEIS2, LMO4, CLK4, RFX4, CTIF, KIRREL3, KLHL41, RAP1GDS1, ADGRG1, IGF1R, ASB7, RSAD2, PDE4A, PPP2R2B, BTBD7, ECI2, GRAMD2B, CDK5RAP2, RASGRP1, ZRANB3, CHD1, TRAPPC10, RPGRIP1, FNIP2, FZD5, VMP1, SPPL3, ATP8A1, HTR2A, ANKS1B, ZSCAN12, TRIM66, SREK1, PRKN, CLEC3B, CALML4, FDFT1, TSPAN5, APCDD1L, YES1, CTNNA1, TXK, NRIP1, FOXP1, NPR2, MAGI2, IGFBP3, NCOA7, TES, FUNDC2, ZMYM4, DTX3L, RGS22, INPP4B, PDIA6, MTRES1, LBH, CTTNBP2, TBC1D1, NEDD4L, CDH18, RGS10, ZBTB7A, DYM, NCF2, SLC35F4, VAV3, MAP3K12, HOXB9, NOL10, UST, IL17RA, TRRAP, TLR7, SHLD1, RIN3, LRP11, MAP3K4, MCTP1, SIAH2, GALNT11, RASAL1, SLC2A3, AZIN2, RERE, MSRA, C1RL, PDE4D, PADI2, TNS3, ADH4, C14orf132, STAB1, AHCTF1, CACNA1D, IRF8, ADRB2, PRKCQ, CFAP46, RS1, NBEA, EPHB1, LGR6, NELL1, LIPA, SETD3, ITPR3, DPYD, ANAPC2, MIOS, CYP4F22, RIMBP2, HDAC1, CYBA, PCCA, IL1RAPL1, CDC42BPA, EDC3, ARSH, CTPS2, SMIM20, GRIK1, BAZ2B, SHE, STRAP, MAML2, ARRB2, NIBAN2, TGFBRAP1, PTPRM, C1QTNF6, GREM2, TSPAN15, AGO2, SGK3, MACF1, FLT1, HOXC4, CHRDL1, CDKL5, SMURF1, EMID1, HECW2, ADAMTSL4, EPB41L1, ANGPT2, BCL11B, UPK3A, BCL2A1, PRDM11, EXOC2, APC2, SMS, PDE7B, DGKB, LNPEP, IL1RN, DCAF5, UHRF1, BLTP1, SEMA3A, OLA1, TRIM25, TOX, NR5A1, CXCL17, TENM1, SNX30, FAM20C, TASOR, TTC1, NELL2, DDX60, LRP10, AGBL4, FNDC3B, SBF2, CNBD1, HPSE2, PCP4, PTDSS2, RBBP6, SYAP1, TEF, HLCS, OCIAD2, ALDH3B1, NAP1L3, ABCC1, ABCB7, RAD51B, NR4A1, UBE2I, CAMKMT, TET3, CSE1L, MYO3A, LSM1, LRBA, NUAK2, NAV2, ELF1, RHEB, PNLDC1, ABTB2, SCOC, MDFIC2, RBBP8, TCF4, WWC3, CRIPT, CX3CR1, SIRAL2, TMEM132B, TTC7A, F2RL1, SHISAL1, RPS6KA2, RABGAP1L, FYCO1, SIPA1L1, SLC23A2, SH3RF3, XXYLT1, CYTIP, POU6F2, KLHL5, SOBP, DRD2, NCSTN, LMNA, IL15, TRIM4, NTRK2, TMEM154, MAP3K3, SLC25A30, TMC6, TDRD3, BPIFC, DOCK10, CLUH, LIN9, FBXL17, BCAS1, PDE4DIP, NFATC2, GRIA3, MPV17, TBX21, RNF10, MMP20, SYNPO2, PDGFC, IGSF21, PRP4K, COL1A1, CD84, LY6E, OGT, MECOM, SLC35B3, LRCH1, TLL1, ANKRD27, DMD, NR2F2, WNK3, SULF1, RASGRF1, CSMD1, SH3BP4, SNX19, MGAT5B, GLCCI1, CHST8, HDAC2, CRTC1, SLC24A4, RSRC1, KCNC2, PARN, ICAM5, RFX3, CDCA7L, KCNAB1, NMNAT3, ARHGEF28, RUNX1T1, ARHGAP22, DOCK1, DHX15, PRKG1, GALNT2, SRPK2, UNC5B, TNNT3, PLAC8, PLEC, PPP4R4, TMEM200A, TTR, UBE2E3, SPI1, PRKCH, SRCIN1, SPG11, IL1RAPL2, GLB1L2, TTLL10, DGKZ, SPAG16, BCL11A, PRKAR2A, VIRMA, COL23A1, RORA, SATB1, FUBP3, KLHL13, GABPA, SPIN1, CHPF, HDAC9, NKAIN2, MAB21L1, SPNS3, SLC22A16, MFF, LPP, NUPR1, SMYD3, PIP4K2A, TCERG1, SF1, ME2, EVX2, PEA15, CRB2, PDE8A, KDM4C, SMOC2, H3C3, SLC49A4, KHDRBS2, PARP8, BBC3, GULP1, KCNQ1, PPP2R2C, ITGB8, NAP1L1, FHIT, HYCC2, NDUFB2, FBXO42, FCER2, TNIK, LMO1, GALM, AGAP1, KCNN4, SPATS2L, EXOC6B, ZYG11A, DGAT1, ECT2L, CNTN5, ZBTB20, PIK3R1, ARHGEF2, TGM3, GRK3, LTC4S, GSE1, ZFAT, MYB, LAMA4, PABPC4, EPGN, TRAPPC9, TTC7B, AMZ2, CCDC73, MAOA, CC2D2A, MBOAT2, NPFFR2, WDR33, MID1, CARHSP1, PAX8, ABLIM1, SOD1, AQP9, ZBED5, KIF26A, HPCAL1, FHIP1A, CRACR2A, PMS1, PPL, GPR87, ZNF622, LMLN, DIAPH2, PUF60, KCNJ16, MAST4, TRHDE, WDR72, SMC1A, SLX9, EHD2, GAS2L1, YLPM1, CBLB, PIP5K1C, YTHDC2, FRG1, FREM1, ZNF804B, WDR27, TDRD9, SEPTIN6, SAMM50, GRM4, USH2A, SRGAP3, PLCL1, CDH23, STXBP3, TBPL2, MDFIC, ATAT1, MYO7A, HOMER1, MRAS, SNX29, PCDHGC3, DGKK, DLC1, PIAS1, SH3KBP1, RUNX1, TBL1XR1, SLC41A2, SACK1A, CPED1, ZC3H4, TSPAN14, NR6A1, MYRFL
Column: 12864_2023_9471_MOESM2_ESM.xlsx-Table_S5_-Unnamed_18

Genes (68): DCDC2C, ITPR3, HOXB13, CNTNAP1, EPOR, PNKP, CADM2, MAB21L1, PUM2, WWC3, GADD45G, NCEH1, BCL11B, GALNT2, SULF1, PAPPA, NBEA, CACNA2D1, ADNP2, MZF1, ZNF316, ADRB1, GAD1, APBB1IP, LHX3, KDM5B, AK7, ADAM28, GNG12, PTH1R, PCLO, SYBU, TRAM1L1, MARK3, NWD2, PTPN13, BICD1, FSTL4, PLPPR1, RNASEH2B, MYO1F, HTATSF1, JAKMIP3, TLX1, PRKDC, DNAH6, ARHGAP21, NAPSA, PLLP, EIF2B3, ZNF541, CNTNAP5, MPST, COL1A1, VILL, VWF, DNAH7, SMPD2, HECW1, ZNF407, MUSK, CCDC50, H3C3, CNRIP1, TNK1, KHDC3L, PAX2, ASNSD1
Column: 12864_2023_9471_MOESM2_ESM.xlsx-Table_S6_-Unnamed_18

Genes (66): NCAM1, PLAC8, MRC1, SATB1, APBB1IP, RYR1, SH2D1A, ARHGAP45, TXK, TBX21, SCIMP, IL1RN, CLEC10A, GNG7, IL4R, IL6, MS4A7, ARHGAP15, IKZF1, NOTCH3, NAPSA, CX3CR1, CD84, ADGRG1, FCER2, ADAMTS14, IRF8, BACH2, CHSY1, MAFF, MYB, GRAP2, NR4A1, PAX5, LY6E, SP100, CD44, NFKB1, ITGAM, GIMAP1, FCER1A, RORA, PPL, ITGB8, TMEM156, LYN, BCL11A, IFIT3, PTGDS, CSF1R, MME, IL1R2, FLI1, ADAM28, IL4, FLT3, SPI1, NFATC2, BCL2, IL17RA, HHEX, TCF7, DOCK2, FOXP1, IL17RB, CYTIP
Column: 12864_2023_9471_MOESM2_ESM.xlsx-Table_S8_-Table_S8_The_list_of_hypermethylated_DMRs_in_immune_cell_type_markers_Panglao_DB_

Genes (167): MAPRE2, DPH5, RASSF2, LAMA3, CDCA7L, MTOR, PAG1, ELMO1, LNPEP, CDH17, PARP8, L3MBTL3, RUNX1, WWC3, CD226, ADK, KLF12, FLI1, TXK, SH2B3, TES, INPP4B, BACH2, RBMS1, LBH, COG2, PRDM11, MRC1, KDM4C, RORA, IL15, ANKRD12, UBE2R2, CLK4, ELOVL5, MIOS, GMDS, NEDD4L, SUSD1, ZNF148, NIPAL3, PRP4K, API5, PTPRG, FREM1, HELZ, FBXO38, CYTIP, MBNL1, CELF2, IL17RB, STK4, TLR7, PPP1R12A, MERTK, IL4, PTPRR, VPS13B, SETD4, CTSO, SATB1, RRAS2, DOCK8, ZBTB38, NELL2, DICER1, TBC1D22A, BCL11A, ETS1, BPTF, NSMAF, PDIA6, PRKCB, RABGAP1L, RSRC1, IL6, PTPRT, TSLP, PLCG2, SH2D1A, TPP2, ABLIM1, ICA1, PIK3R1, CD84, ARAP2, PRKDC, DTX3L, LAMA4, COL4A6, DOCK10, SETD3, IRF2, CDC42SE2, MAN2A1, DNAH7, PARP14, ZC3HAV1, PLAC8, ATP11C, RBBP6, DNMBP, NFATC2, HBS1L, SMS, TGFBR3, PTPRK, TRIB2, DGKZ, TGM2, LIG4, SMARCA2, BCL11B, CDKAL1, TCF4, VPS13C, ELF1, PAX1, ITGB8, COL1A1, MYB, PIAS1, KMT2E, GPC6, EXOC2, PDE4DIP, CNTNAP2, TCF7, NFKB1, SMARCAL1, UHRF1, RYK, ZNF644, SEMA3A, ITGA4, CBLB, MYCBP2, TBX21, PRKCQ, ABCA5, FOXP1, IKZF1, CHST11, FRG1, CDK13, KDM6A, NKTR, PDSS2, NCAM1, LGR6, MECOM, PPWD1, CABIN1, DOCK2, RPS6KA3, ATP11B, GPC4, ATF2, SLC35B3, CRIPT, TNIK, GPN1, RASGRP1, PPP2R5C, BCL2, TOX, PRKCH
Column: 12864_2023_9471_MOESM2_ESM.xlsx-Table_S9_-Unnamed_3

Genes (56): LHX3, CDK5RAP2, PARK7, MAFA, MID1, PTPRN2, ADNP2, MYO1F, CXCL17, CTPS1, MS4A7, SS18, PDE4DIP, SIPA1L1, TRHDE, SLC22A16, KANK3, FAR2, GRIK1, GDNF, SBNO2, H3-3A, ADH4, FGD4, SLC2A3, ARFIP1, DDX60, KCNH1, ASB4, FYCO1, DEGS2, HSPG2, DNAH2, RGS6, TLN2, TRIM66, ST6GALNAC3, TSPOAP1, SEMA6C, RBFOX1, BCL2L13, TBX21, KCNAB1, MAB21L1, PECR, SNTB2, AK7, DOCK10, XYLB, MAGI3, LDLRAD3, FRMPD4, ERC1, ZNF8, SH3RF3, DGKK
Column: 12864_2023_9471_MOESM2_ESM.xlsx-Table_S12_-Unnamed_4

Paper: PMC10353108
